Paper: PMC12293582
Gene lists read by software from the paper's tables and supplementary files (Rummagene). Names were converted to human gene symbols, whatever the organism studied; row order is not kept.

Column: cancers-17-02355.nxml-Table_1-Biomarker
Genes (9): ALK, BCL2, BCL6, CD274, CD5, MME, MYC, PAX5, TNFRSF8
